Source: Rummagene, which extracts columns of genes from supplementary tables. Genes are given as human symbols even where the study used another organism, and not in the table's order.

Genes (10): BACE2, DCC, EEF2, EEF2K, LAMA1, MAP2K1, NRAS, PCNA, VCP, XK
Column: 42003_2025_7966_MOESM1_ESM.pdf-0-Target_gene

Paper: PMC12022096
